Paper: PMC13752692
Gene lists read by software from the paper's tables and supplementary files (Rummagene). Names were converted to human gene symbols, whatever the organism studied; row order is not kept.

Column: Table2.xlsx-Sorted-based_family-Gene_HGNC
Genes (154): AARS1 ABHD16A ACBD6 ADAM22 ADARB1 ADAT3 AGTPBP1 ALDH7A1 ALKBH8 AP4M1 APTX ARFGEF1 ARSA ASAH1 ATIC BPTF CACNA1A CACNA1C CACNA1E CCDC82 CDKL5 CERS1 CHAMP1 CHD2 CLN6 CNGA3 CNTN2 CNTNAP2 CPA6 CSNK2A1 CSTB DENND5A DEPDC5 DNM1 EPM2A FGF12 FOLR1 FOXG1 FRRS1L GABRA1 GAD1 GLB1 GNAO1 GOSR2 GOT2 GPAA1 GRIA1 GRIN1 GRIN2A GRIN2B GRIN2D HERC2 HEXA HIVEP2 HUWE1 IDH3A IQSEC1 IQSEC2 ITPA KANK1 KANSL1 KCNA2 KCNK4 KCNMA1 KCNQ2 KCNQ3 KCNT1 KCTD7 KMT2D LAMA5 LARP7 LMNA LNPK MBOAT7 MECP2 MFSD2A MFSD8 MLC1 NAA15 NARS1 NBEA NEU1 NHLRC1 NLGN3 NOTCH3 NSRP1 NTRK2 OTC PACS2 PCCA PCDH19 PCDHGC4 PEX2 PGAP3 PIDD1 PIGG PIGN PIGT PLA2G6 PLCB1 PLP1 PNKP PPT1 PRMT7 PRRT2 PTH RAI1 RARS2 RHOBTB2 RNASEH2B ROGDI SACS SCN1A SCN1B SCN2A SCN3A SCN8A SH3TC2 SIK1 SIM1 SLC25A12 SLC25A22 SLC2A1 SLC38A3 SLC6A1 SMC1A SNX14 SPTAN1 ST3GAL3 ST3GAL5 STXBP1 SYNGAP1 SYNJ1 SZT2 TAF8 TBC1D24 TBCE TBR1 TMX2 TOP3B TPP1 TRAPPC4 TRMT1 TSC2 TTC5 TUBA1A UBA5 UBE3A UNC80 VARS1 WDR73 WFS1 WIPI2 ZFHX3
